Gene lists read by software from the paper's tables and supplementary files (Rummagene). Names were converted to human gene symbols, whatever the organism studied; row order is not kept.

Genes (37): AK1, ANKRD66, ANKS1A, C6orf132, CFAP52, COL21A1, DEFB114, DENND1A, DNAH8, DNM1, FANCE, FKBP5, GLIS1, GLP1R, GPLD1, ILRUN, KHDRBS2, KIAA0319, LAMC3, MDGA1, MLN, MRS2, NOL10, PRIM2, RCAN2, RIPOR2, RRP36, SLC26A8, STX8, SYNDIG1L, TCP11, TFEB, TRERF1, TTLL11, USP49, ZFAND3, ZNF79
Column: 40104_2023_Article_929.nxml--Position
Caption: height, cannon circumference, and bone rate involving 87 significant loci (Fig. 4B–F and Table **1**)  Summary of significant SV loci in 36 traitsCDK5RAP2IntronFKBP5IntergenicGene upstreamCoverage-Gene downstreamIntron*Gene UpstreamNOL10SLC26A8HS3ST3A1MRS2MDGA1PLA2G7ILRUNVRTNExon

Genes (10): CDK5RAP2, FKBP5, HS3ST3A1, ILRUN, MDGA1, MRS2, NOL10, PLA2G7, SLC26A8, VRTN
Column: 40104_2023_Article_929.nxml--Gene_name

Paper: PMC10559557
